Paper: PMC12604384
Gene lists read by software from the paper's tables and supplementary files (Rummagene). Names were converted to human gene symbols, whatever the organism studied; row order is not kept.

Column: 12902_2025_2076_MOESM1_ESM.docx-2-Sample_ID
Genes (11): BBS9, C12orf57, C2, C3, C4A, C5, C6, C7, C9, PLAC8, SUPT20H
